Paper: PMC6936127 (part 3 of 4)
Source: Rummagene, which extracts columns of genes from supplementary tables. Genes are given as human symbols even where the study used another organism, and not in the table's order.

Column: 13229_2019_306_MOESM3_ESM.xlsx-J_cIN_UC_vs_AP-external_gene_name
Genes (283): ACCS ACSM3 ADA2 ADAMTS5 ADH6 ADRA2B AGBL4 ALDH1A3 ALG10B ALPG AMOT ANKRD35 ANOS1 AP1M2 AP1S2 APOO ARL17B ARSD ASIC2 ATP1A2 BAMBI C1orf162 C1orf54 C5orf63 C8orf34 CA8 CACNA2D3 CAPN9 CCDC125 CCDC152 CD70 CDH1 CDH12 CDH8 CEBPZOS CES1 CFAP52 CHAD CHL1 CLCN4 CLDN7 CNTN3 COL16A1 COMT CORIN CRACDL CXCL14 CXCL5 CYTL1 DAW1 DCX DDX3Y DMGDH DNAH6 DNAH9 DOC2B DPP6 EBF1 EBF2 EGFL6 EHD2 EIF1AX EIF1AY ENTPD8 EPCAM ERICH5 ESPNL ESRP1 FAM135B FAT2 FBLN2 FBP2 FBXO15 FCRLB FES FOLH1 FRMPD2 FZD10 GABRA2 GABRG3 GAD1 GAS7 GASK1A GATD3 GLT1D1 GOLGA6L10 GOLGA8B GPR143 GPR160 GREM2 GRHL2 GRPR GSTM1 GTF2H2 GYG2 H1-0 H1-1 H2BC3 H3C3 HAPLN1 HLA-C HLA-DRB1 HLA-G HPSE2 HRC HS3ST4 IFIT3 IFITM2 IFITM3 INSM2 IRAK1 IRAK2 KATNAL2 KCND3 KCNJ3 KCNK1 KDM5D KDM6A KDR KLHL4 KLRD1 L3MBTL1 LCN9 LGI1 LGI3 LHFPL1 LOC102724594 LRFN2 LRRC34 LRRC61 LRRIQ3 MATK METTL27 MICA MICB MNS1 MNX1 MPDU1 MRPL35 MTUS2 MXRA5 MYO15B MYO16 MYO1G MYO5B NAP1L3 NHS NLGN4Y NNAT NPIPA5 NPIPB2 NRN1 OAS3 OR2I1 PABPC4L PADI2 PAK3 PCDH11X PCDH11Y PCDHA6 PCDHA7 PCDHB16 PCDHB8 PCDHGA11 PCDHGA8 PCDHGB4 PCDHGB5 PCSK1 PCYT1B PDE1A PDK4 PILRA PIR PLAGL1 PLS3 PNPLA4 POLA1 POLR2J3 POTEE POTEF PPP1R14A PPP1R1C PPP1R3C PRDX4 PRODH PRPH2 PRPS2 PRSS35 PRSS8 PSTPIP2 PTCHD4 PTGR1 PTGS1 PTPRT PUDP PWP2 QNG1 QPCT RAB9A RAMP1 RASA4 RASL10A RBBP7 RBM43 REPS2 RGPD8 RGS6 RIMBP2 ROBO3 RPS4Y1 RTL1 SALL3 SCUBE2 SERTM2 SFXN3 SGK2 SHISA6 SLC15A4 SLC17A6 SLC1A2 SLC25A43 SLC2A14 SLC30A8 SLC36A1 SLC8A3 SMN2 SNX22 SOHLH2 SOWAHB SOX1 SPATA46 SPINK5 SRY SSC4D SSTR1 ST8SIA5 ST8SIA6 STS SV2B TAFA5 TBL1Y TEK THNSL2 TIMM10 TINCR TMEM132D TMEM47 TMSB4X TMSB4Y TNFRSF1B TNFSF15 TNNI1 TNNI3 TOGARAM2 TP53I3 TPD52L1 TRIM38 TRPV4 TSHZ3 TTLL9 TUSC1 U2AF1 UGT8 UQCRFS1 USH1G USP9Y UTY WASHC1 XYLT1 ZDHHC11B ZFY ZNF300 ZNF385B ZNF471 ZNF558 ZNF560 ZNF572 ZNF667 ZNF736 ZNF829 ZNF835 ZRSR2 ZSCAN1

Column: 13229_2019_306_MOESM3_ESM.xlsx-K_cIN_UC_vs_IS-external_gene_name
Genes (488): A4GALT ABCA12 ABCB4 ABCC8 ABCC9 ABTB3 ACCS ACOXL ACTA2 ACTN3 ADAMTS9 ADCY2 ADCY8 ADGRD2 ADM5 ADORA2B ADRA2A AGBL4 AK4 ALDOC ALG1L2 ALK ALPG ALPK2 ALPK3 ANGPTL1 ANKRD18A ANKRD18B ANKRD24 ANKRD35 ANO3 AP1M2 APOBEC3B APOC1 AQP1 ARAP2 ARHGEF19 ARL17B ATP1A4 ATP23 ATP2A3 AURKA B3GALNT1 BACE2 BCL11B BEND4 BGN BLACAT1 BST2 BTN3A2 C16orf82 C1QL2 C1RL C20orf203 C5orf63 C6orf132 C8G C8orf88 CA10 CA4 CACNA2D3 CALY CAPG CAPS2 CATSPERQ CCDC152 CCDC169 CCDC200 CCDC80 CCDC81 CCKBR CD274 CD70 CD74 CDH1 CDH11 CES1 CFAP20DC CLCN4 CLCNKB CLDN10 CLDN19 CLDN4 CLDN7 CMKLR2 CMTM5 CNFN CNMD CNTNAP4 COL1A2 COL22A1 CPA2 CSF1 CSTF1 CTSZ CXCL14 CXorf38 CYGB CYP27B1 CYP2D6 CYP2S1 CYP4V2 CYTL1 DACT2 DENND1C DEUP1 DHDH DLX1 DLX2 DMKN DNAH6 DNAH9 DOCK2 DOCK8 DPP6 DPP7 DRAM1 DSCAM ECHDC3 EDA2R EDN3 EGFL6 EIF1AX ELF3 ENO3 ENTPD8 EPCAM EPHA8 ERAP1 ESRP1 FAM131C FAM135B FAS FBLL1 FBXO15 FBXO17 FHIP1A FILIP1L FMN1 FOLH1 FOXA3 FRMPD2 FRRS1L FUT1 FUT3 FXYD2 FZD1 GABRA2 GABRA3 GABRB2 GABRE GAD1 GALR1 GAS7 GATD3 GCNT7 GDF10 GDF15 GEMIN8 GHRH GNG11 GNG8 GPR176 GPRIN2 GRB7 GRHL2 GRID2IP GRM4 GRM7 GSTM1 H1-0 H1-1 H1-3 H2BC3 H3C3 H3C6 H4C16 H4C6 HAPLN1 HENMT1 HFE HLA-C HLA-DOA HLA-DQB1 HLA-DRB1 HLA-F HLA-G HPDL HPSE2 HS3ST1 HS3ST3B1 HS3ST4 HSPA6 HSPB9 HTATIP2 IFI16 IFIH1 IFIT1 IFITM1 IFITM2 IFNLR1 IKZF1 IL18R1 INMT INPP5F IQCN IRAK1 ITGA10 ITIH5 ITM2A JAK3 KCNA4 KCNJ3 KCNK1 KCNS2 KCTD19 KDM6A KHDRBS2 KRT19 KYAT3 L1TD1 LAMC2 LANCL3 LCT LDHA LGI1 LHFPL1 LHX9 LIF LINGO3 LPL LRAT LRFN2 LRRC34 LRRC61 LRRIQ3 LRRN4CL LY6G6C LYSMD2 MACC1 MAFB MAMDC4 MAOA MAPK11 MATK MEI4 MEIOSIN MGAM2 MICA MICB MRI1 MTTP MTUS2 MYH14 MYO3B MYOM2 MYOZ1 NCKAP1L NEB NFE2 NIPAL4 NKAIN3 NLRP14 NLRP2 NNAT NOS1 NOS1AP NOS3 NOXA1 NPIPA5 NR2F1 NSUN7 NTRK2 NTRK3 NTS NUPR1 OAS3 OCA2 OFD1 OLIG1 OPRD1 OR2I1 OSMR OTOG PABPC4L PADI2 PAMR1 PAPLN PAX8 PCDH19 PCDHA1 PCDHA6 PCDHB16 PCDHGA11 PCDHGA4 PCOLCE2 PCP4 PCYT1B PDE1A PDK1 PDPN PEAK3 PFKFB4 PGM5 PHLDA3 PILRA PKIB PLP2 PLXNA4 PNCK PNPLA4 POLR2J3 POMZP3 POTEF PPFIA4 PPM1N PPP1R14A PPP1R1C PPP1R3C PRDM1 PRDM8 PRELID3B PRICKLE3 PRKCH PROCR PRODH PRPS2 PRR22 PRRX1 PRSS33 PRSS8 PSTPIP2 PTCHD4 PTGR1 PTPN6 PTPRT PWP2 QNG1 QPCT RAB25 RAB9A RAI2 RAPGEF4 RASA4 RASGEF1A RASL12 RBM43 REC8 REPS2 RFESD RGL3 RGPD2 RGPD8 RGS7BP RGS9BP RHBDL2 RIPK4 RLN2 RNASEH2B RPRM RTF2 RTL1 RUNX2 RWDD2B RXFP4 S100A16 SACK1E SAMD3 SBK2 SCG5 SCN4B SCNN1A SEC14L5 SELPLG SEMA3D SEMA3E SEMA3G SEMA4A SETD6 SFXN3 SH2D3A SHC3 SHISA6 SHISAL2B SLC15A4 SLC16A3 SLC16A5 SLC19A3 SLC24A4 SLC25A43 SLC27A2 SLC28A2 SLC2A14 SLC30A8 SLC38A5 SLC4A10 SLC4A11 SLC4A4 SLFN11 SLITRK2 SLITRK6 SMN2 SMPDL3B SNTG2 SOHLH2 SOSTDC1 SOWAHB SOX1 SP9 SPATA46 SPINK5 SPINT1 SPINT2 SPOCK3 SPP1 SSC4D SSH3 SSTR3 ST8SIA6 STEAP3 STIMATE-MUSTN1 SUSD3 SVEP1 SVOPL SYNPO2 TAC3 TAFA5 TBX15 TCEAL2 TCEAL5 TCERG1L TEK TFAP2C TFCP2L1 TFPI2 TGFBR2 TGFBR3L THAP10 THNSL2 THRB TJP3 TMCO4 TMEM187 TMEM229A TMEM42 TMEM45A TMEM47 TMSB4X TNFRSF11A TNNC1 TNNT1 TPD52L1 TRANK1 TRIM38 TRIM4 TRIM9 TRPV3 TSHZ3 TUBA1C TUSC1 TXNIP U2AF1 UAP1L1 UNC13C VAMP5 VAMP8 VRTN VWA7 VWC2 VWDE WASHC1 XYLT1 ZDHHC11B ZIC1 ZMYND12 ZNF280D ZNF283 ZNF439 ZNF471 ZNF503 ZNF536 ZNF558 ZNF578 ZNF667 ZNF736 ZNF750 ZNF835 ZSCAN1

Column: 13229_2019_306_MOESM3_ESM.xlsx-L_cIN_UC_vs_UM-external_gene_name
Genes (349): ABCA12 ACOXL ACTA2 ACTN3 ADAMTS2 ADCY8 ADGRA1 ADM ADM2 ADORA2B AGBL4 AGMO AHRR AJAP1 AKR1E2 ALG1L2 ALPG ALPK2 ANGPTL1 ANO3 ANXA1 AP1M2 APOBEC3B APOC1 ARL17B ARRDC4 ARSD ATP2A3 B3GALNT1 BDNF BHLHE22 BIRC3 BMPER BNC1 BST2 BTN3A3 CACNG6 CALB1 CAPN9 CAPS2 CBLN2 CCDC152 CDH1 CDKN1A CDYL2 CEACAM21 CHAC1 CHCHD2 CHL1 CLDN11 CLDN7 CLTRN CMTM5 CNTN6 COL13A1 CPA4 CRYZ CSF1 CTPS2 CTSF CTSZ CXorf38 CYSLTR2 CYTL1 DDX3Y DENND1C DIAPH2 DLX1 DLX2 DPP6 DRAM1 DYNLRB2 ECHDC3 EDA2R EGFL6 EIF2S3 EPCAM EPHX2 ESRP1 F2RL2 F7 FAM133A FAM90A1 FAS FBXO15 FBXO4 FGF1 FGF19 FHIP1A FLT1 FOLH1 FOSL1 FPGT-TNNI3K FRMPD2 FUT6 FZD10 GABRA2 GABRG3 GAD1 GDF10 GEMIN8 GFRA2 GGT1 GLT1D1 GNG11 GPR143 GPR35 GRB7 GREM1 GRHL2 GRIA3 GRIK2 GRM4 GSTM1 GSTM4 H1-1 H1-3 H2AJ H2BC14 H2BC3 H4C1 H4C16 H4C6 HAPLN1 HENMT1 HFE HLA-DOA HLA-DPA1 HLA-DPB1 HLA-DQB1 HLA-DRB1 HLA-G HPSE2 HTR2C ICAM1 IFIT1 INMT INPP5D IRAK2 IRX1 IRX2 ISL1 KANK3 KCNJ3 KCNMB1 KCNQ3 KDM5D KDM6A KIRREL3 KLF4 KLHL15 KLHL4 KRT19 LANCL3 LCN9 LIF LILRB3 LRFN2 LRP1B LRRC34 LRRC61 LRRIQ3 MACC1 MALRD1 MAMDC2 MAPK11 MCTS2 MESP1 MGMT MICB MMEL1 MMP19 MMP7 MT1E MT2A MTTP MUC19 MYOM2 MYOZ1 NCKAP1L NEFL NEFM NHS NLGN4Y NMNAT3 NNAT NOS1 NPIPA5 NPIPB2 NQO1 NTS OAS3 OLIG1 OSGIN1 PABPC5 PCDH11X PCDH11Y PCDH9 PCDHA1 PCDHA4 PCDHA6 PCDHA7 PCDHA9 PCDHB15 PCDHGA3 PCDHGA4 PCDHGA6 PCDHGB5 PCSK9 PDK3 PDK4 PHACTR3 PHLDA2 PHLDA3 PIEZO2 PLAGL1 PLD4 PLPP4 PLS3 PLXNA4 PMAIP1 POLA1 POLR2J3 POTEE POTEF PPFIA4 PPP1R3G PRDM1 PRDX4 PRPS2 PRRX1 PRSS8 PSMB8 PTCHD4 PTHLH PTPRN2 PUDP QNG1 RASA4 RBBP7 RDM1 REPS2 RFESD RGPD8 RHOJ RIMBP2 RIPK4 RNASEL RPS28 RPS4Y1 RUNX1 SCG2 SCG5 SCN4B SCN7A SCNN1A SEMA3D SERPINE1 SFXN3 SGCD SH2D3A SHH SHISA6 SHISAL2B SHROOM2 SLC15A4 SLC16A3 SLC17A6 SLC28A2 SLC30A3 SLC30A8 SLC38A5 SLC47A1 SLC7A5 SMN2 SNX22 SOWAHB SOX1 SP9 SPATA18 SPATA46 SPINK5 SPINT1 SPOCK3 SPP1 SPTLC3 SPX SSC4D SST STK31 SYT5 SYTL2 TBL1X TBL1Y TBX6 TCEANC TFPI2 TMEM187 TMEM191B TMEM45A TMEM47 TMSB4Y TNFAIP2 TNFRSF10D TNFSF15 TOGARAM2 TOR4A TRAPPC2 TRIB3 TRIM6 TSPAN11 TSPYL5 TSSK6 TTC34 TUSC1 TXNIP U2AF1 ULBP1 UNC5B USP9Y UTY VSTM2B VWA7 VWC2L WASHC1 YBX2 ZDHHC11B ZFP3 ZFY ZNF132 ZNF135 ZNF208 ZNF257 ZNF280D ZNF283 ZNF300 ZNF385B ZNF471 ZNF502 ZNF528 ZNF558 ZNF559 ZNF559-ZNF177 ZNF560 ZNF667 ZNF714 ZNF736 ZNF835 ZSCAN1

Column: 13229_2019_306_MOESM3_ESM.xlsx-M_cIN_AP_vs_IS-Gene_Symbol
Genes (677): A4GALT ABCB1 ABCB4 ABCC6 ABCC9 ACOXL ACP5 ACSF2 ADAM20 ADAM33 ADAMTS15 ADAMTS16 ADAMTS5 ADAMTS9 ADAMTSL1 ADCY2 ADGRD2 ADGRE5 ADORA2B ADRA2A ADRA2B AFAP1L2 AGTR1 AJM1 AK4 ALCAM ALDH1A3 ALDH3B1 ALDOC ALK ALPK3 ALX1 ANGPT4 ANKRD24 ANKRD37 ANKRD53 ANO3 ANO4 ANOS1 AP1M2 APOBEC3B APOBEC3G APOC1 APOO AQP1 ARAP2 ARHGAP24 ARHGAP8 ARHGEF19 ARRDC2 ARRDC4 ARSJ ARX ASIC2 ATL3 ATOH1 ATP23 ATP2A3 ATP8B3 AURKA AXDND1 B3GALNT1 B3GAT2 BACE2 BAMBI BCL11B BCL6B BEND6 BHLHE22 BMP6 BRINP2 BST2 BTN3A2 C14orf39 C16orf82 C17orf107 C1QL2 C1QTNF12 C1R C1RL C20orf203 C6orf132 C8orf34 C8orf88 CA10 CA4 CA8 CABCOCO1 CACNA1I CALB1 CALCB CALY CAMK1G CAPG CAPN9 CAPS2 CATSPERQ CAVIN3 CBS CCDC122 CCDC125 CCDC169 CCDC200 CCDC33 CCDC80 CCDC81 CCDC88B CCM2L CCNP CD36 CD72 CD74 CD79B CD82 CDH11 CDH12 CDH8 CDK18 CEBPZOS CES1 CFAP144 CFAP184 CFAP20DC CFAP52 CFAP58 CFAP73 CFAP77 CFAP90 CHCHD2 CHL1 CHRM3 CILP2 CIMIP2A CLCNKB CLDN10 CLDN19 CLDN3 CLDN4 CLEC18B CMTM5 CMTM8 CNFN CNTN3 CNTNAP4 CNTNAP5 COBL COL13A1 COL16A1 COL1A1 COL1A2 COL22A1 COL23A1 COL6A2 COMT CORIN CPA2 CRACDL CRHBP CRIP1 CRYBA4 CRYBG2 CSGALNACT1 CSTF1 CTSZ CXCL5 CYGB CYP11A1 CYP26B1 CYP27B1 CYP2D6 CYP2S1 DAW1 DDIT4L DDX3Y DENND1C DHDH DIRAS3 DLX2 DMD DMGDH DMKN DNAH9 DNER DOCK10 DOCK8 DPP4 DPP7 DPPA2 DSCAM DSCAML1 DSP DYNLT5 EBF1 ECHDC2 ECHDC3 EDN3 EEF1A2 EFCAB12 EFCC1 EHD2 EIF1AY ELF3 ELFN2 ELN EML2 ENO3 ENPP2 ENPP5 EPHA8 ERICH5 ESRP1 EVC2 F12 F13A1 FAM135B FAM174B FAS FBLN2 FBP2 FBXO17 FGF5 FGFBP3 FGFR4 FLRT2 FOXA1 FOXA3 FOXC1 FOXJ1 FOXP2 FOXS1 FREM2 FREY1 FRMD3 FUT1 FUT3 FXYD2 FXYD5 FZD1 FZD10 GABRA3 GABRE GAL3ST1 GALNT3 GALNT5 GALNTL6 GALR1 GALR2 GASK1B GCNT4 GFI1B GHRH GLT1D1 GLUD2 GNG13 GNG8 GOLGA6L10 GPR142 GPR176 GPRIN2 GPRIN3 GPX7 GRAMD2A GREM2 GRIA1 GRIN2A GRM4 GRPR GTF2H2 GUCA1A GUCY1A2 H1-0 H1-3 H3C6 H4C16 H4C6 HAPLN2 HECW1 HES7 HEY2 HFE HLA-DMB HLA-DOA HLA-DQB1 HLA-DRB1 HLA-F HMCN2 HOOK1 HPCAL4 HRC HRK HS3ST1 HS3ST4 HS3ST5 HS6ST2 HSPA12B HSPA6 HTATIP2 HTR1D ICAM5 IFIT1 IFITM1 IFITM10 IFNLR1 IKZF1 IL18R1 IL6R INKA2 INMT INSM2 INSYN2B ITGA10 ITGA2B ITIH5 ITPRIPL1 JAK3 JMJD7 KCNA4 KCNAB1 KCND3 KCNIP1 KCNIP3 KCNJ11 KCNK6 KCNMA1 KCNMB1 KCNS2 KCP KCTD12 KCTD19 KDM5D KDR KHDRBS2 KITLG KLHL1 KLHL4 KRT19 KRT8 L1TD1 L3MBTL1 LAMA4 LCN9 LDHA LGALS1 LGI3 LHX9 LINGO3 LMX1B LOC102724594 LONRF2 LOXL4 LPAR3 LPAR4 LPL LRAT LRRC32 LRRC34 LRRC61 LRRC66 LRRN4CL LTB LYSMD2 LZTS1 MAFB MAGI2 MATK MATN2 MBNL3 MDGA1 MEGF10 MEI4 MEIOSIN MEIS1 MELTF METTL27 MFNG MGAM2 MIMS2 MMRN1 MNMIP1 MPDU1 MSLN MT-ND6 MUC19 MUC6 MVP MYBPC2 MYCBPAP MYH14 MYL4 MYO15B MYO1G MYOZ1 MYT1L NAALADL1 NCKAP1L NDUFA7 NEB NECAB1 NEDD9 NEFM NEGR1 NFE2 NFIC NHS NID2 NKAIN3 NLGN4Y NLRP14 NLRP2 NMRAL1 NMRK1 NODAL NOS3 NOXA1 NPIPB2 NPR3 NR2F1 NRG3 NRP1 NRTN NSUN7 NTN5 NTRK2 NTS OLIG1 OSMR OTOG PACSIN1 PADI2 PAMR1 PAPSS2 PARVB PCDH10 PCDH11X PCDH11Y PCDH8 PCDHA7 PCDHB8 PCDHGA4 PCDHGA9 PCP4 PCSK2 PDE3A PDGFB PDK1 PDK4 PDPN PFKFB4 PGM5 PHLDA3 PLA2G3 PLK2 PLP2 PLPPR5 PLXNA4 PNCK PNPO POLR2F POMZP3 POTEE POU3F2 POU3F4 PPFIA4 PPIC PPP1R14A PRICKLE3 PROB1 PROCR PRPH2 PRRG3 PRRX1 PRSS33 PRSS35 PRSS50 PRSS8 PTCHD1 PTCHD4 PTGER4 PTGES PTGIS PTGS1 PTPMT1 PTPN6 PTPRH PWP2 RAI2 RAMP1 RASEF RASGEF1A RASL12 RBP5 RDH10 RDH5 REC8 RERG RFESD RFX4 RGL3 RGPD2 RGS6 RHBDL2 RHOJ RIMBP2 RINL RIPK4 RIPPLY3 RLN2 RNLS RORB RPRML RPS27 RPS4Y1 RTF2 RWDD2B RXFP4 S100A1 S100A16 SAMD3 SBK2 SCG5 SCN3B SCUBE2 SEC14L6 SELENOV SELPLG SEMA3D SEMA3G SEMA4A SERPINA5 SERPINF2 SERTM1 SGCD SHC3 SHISAL2B SIPA1L2 SLC15A4 SLC16A3 SLC16A5 SLC17A6 SLC17A7 SLC17A9 SLC19A3 SLC24A4 SLC28A2 SLC36A1 SLC46A3 SLC4A10 SLC4A11 SLC4A4 SLC51B SLC67A1 SLC6A17 SLC7A4 SLFN11 SLFN13 SLIT3 SLITRK2 SMARCA2 SMN2 SMPDL3B SNTG1 SNTG2 SOSTDC1 SOX15 SPAG1 SPEF1 SPINT1 SPINT2 SPMIP5 SPOCK3 SPP1 SPTBN5 SPX SREBF1 SRY SSC4D SSH3 SST STEAP3 STOM STS STXBP2 SULF1 SUSD3 SVEP1 SVOPL SYNM SYT12 SYTL5 TAC3 TBL1Y TBX15 TCEAL2 TCEAL5 TCERG1L TCF24 TEDC1 TENT5C TESC TEX14 TEX26 TFAP2C TFCP2L1 TFEB TFF3 TGFB2 TGFBR2 THRB TINCR TJP3 TLL2 TMEM117 TMEM119 TMEM132D TMEM200A TMEM229A TMEM42 TMIGD2 TMSB4Y TNFRSF1B TNFSF15 TNIK TNNC1 TNNI1 TNNT1 TNR TNXB TOGARAM2 TRANK1 TRIM4 TRIM67 TRIM9 TRPM4 TRPV4 TSTD1 TUBA1C TWIST1 TXLNB TXNIP U2AF1 UAP1L1 UNC13C UNC5C UNC5CL UQCRFS1 USH1G USP9Y UTY VAMP5 VAV3 VAX2 VRTN VSTM2A VTN VWA7 VWC2 VWC2L VWDE WDR93 WFDC2 WNT5A XYLT1 ZFY ZNF132 ZNF280A ZNF385B ZNF439 ZNF503 ZNF536 ZNF560 ZNF572 ZNF578 ZNF648 ZNF726 ZNF750 ZNF804A ZNF835

Column: 13229_2019_306_MOESM6_ESM.xlsx-A-Co-expressed_DEG_Clusters-cIN_cluster1
Caption: and ‘quantity of synapse’, as well as cell adhesion genes (Additional file 2: Figure S**6**)  Additional file 6: Table S5. (A) Clusters of co-expressed DEGs in cExN and cIN NPCs, with (B-G) associated ToppGene GO-, disease-, and pathway-associated terms. (H-I) DEGs associated with ASD. DEGs specific to the AP (Fig. 5A, E) and DEGs with similar expression in the AP and IS that differed from expression in the UM +/− UC (Fig. 4a, e) were visualized by hierarchical clustering in Fig. 6 and were compared with ASD-associated genes in the SFARI gene database [43], with the Geisinger Developmental Brain Disorder Genes Database [44], and with adult-onset psychiatric disorder-associated genes from PsyGeNET [45, 46]. RPKM values for each gene and sample are shown. The SFARI gene database indicates how each gene is associated with ASD (genetic category, gene score, and number of reports). The Geisinger database indicates the pattern of inheritance of mutations in each gene and the number of reports linking each gene to intellectual disability (ID), ASD, epilepsy (EP), attention-deficit/hyperactivity disorder (ADHD), schizophrenia (SCZ), or bipolar disorder (BD). The PsyGeNET database indicates genes associated with the disorders shown, with ‘unique 4 or 5 abstract’ indicating higher confidence associations
Genes (222): A2M ABAT ABCA3 ADA2 ADAM19 ADCYAP1 ADGRA1 ADM ADRB2 AGAP2 AHR AKAP6 ALPK2 ANK1 ANKRD44 ANXA1 AP1S3 APBA1 APLN ARHGAP29 ASCC3 ASPHD1 ATF4 ATF5 ATP1A3 ATP1B1 CA12 CACNA1B CALD1 CAMK2D CAV2 CAVIN1 CCDC184 CCN1 CDH13 CDKN1A CEACAM21 CHAC1 CHGA CHRNA4 CHRNB4 CLDN6 CNGB1 CNR1 CNTN1 CNTN2 COL5A3 COMMD7 COMT CPA4 CPEB2 CPT1A CRHBP CYSLTR2 DCBLD2 DDAH1 DIS3L DUSP14 DUSP5 EBF3 EDN1 EDNRB EHD4 ELAVL2 ELK3 EMP1 ENC1 EOGT FAM111A FAM43A FBN2 FDXR FHDC1 FLT1 FOSL1 FOSL2 FRY GAP43 GNG12 GPR22 GREM1 GRIK2 H2BC3 H3C3 HAP1 HAUS6 HERPUD1 HLA-C HNMT HSPA4L IAH1 IFFO2 IKBIP INAFM2 INPP1 IRAK1 ISL1 ITGA3 KCNJ3 KIF3B KIFC3 KLF7 KPNA1 L3MBTL1 LAMC1 LGALS8 LRATD2 LRP1B LTBP1 MAP3K5 MAPRE1 MAST4 MCAM MDM2 MFSD2A MFSD6 MGLL MICAL2 MMP7 MOXD1 MPP1 MRPL35 MTCL1 MTHFD1L MYH9 NAV1 NDST3 NEFL NEFM NELL1 NMNAT2 NMU NOL6 NRG1 NRXN3 OSBPL3 PALLD PCDH9 PCDHB15 PCDHGB1 PCDHGB4 PELI2 PEX5L PHGDH PHLDA1 PLIN2 PLPPR1 PMAIP1 POFUT1 PPP1R17 PSAT1 PSPH PTGR1 PTPRN RAB31 RAB6A RCAN1 RGS4 RNF144B ROBO2 RSU1 RUNX1T1 SCG2 SCN4B SCN9A SEMA3D SERPINB9 SERPINE1 SH3BGRL2 SLC17A6 SLC30A3 SLC39A14 SLC7A1 SLC7A6 SMARCD2 SNAP25 SPATA18 SPOCK3 SPP1 SPTLC2 SPX SRD5A1 SST STON2 SUSD6 SYT1 SYT4 SYT5 TACC1 TARS1 TENM2 TES TGFB1I1 THBS1 THNSL2 THSD7B TLE1 TMEFF2 TMEM120B TNFRSF10A TNFRSF12A TOR4A TRIM58 TRIM69 TRNP1 TTBK1 TUBB3 UCHL1 ULBP1 VAT1L VWC2L WARS1 WWC3 XBP1 XYLT1 YARS1 YBX2 ZBTB2 ZFP36L2 ZNF30 ZNF528 ZNF829

Column: 13229_2019_306_MOESM6_ESM.xlsx-A-Co-expressed_DEG_Clusters-cIN_cluster2
Genes (160): ACAA2 AGBL4 AGMO ALDH1A2 ALPG ANKRD35 ANXA3 ARHGAP36 ARHGDIB ATP1A4 BNC1 C5orf63 CACNA2D3 CACNG8 CADPS CD274 CD79A CHODL COMMD7 COMT COMTD1 CTSF CXCL5 DAW1 DKK1 DLK2 DNAH9 DNAJC6 DPP6 DRC4 EBF2 EDN1 ELF4 ELOVL4 ESAM FAM135B FAM241A FAT2 FEZF1 FGF1 FGF18 FOXE1 FRMPD2 GAS7 GATD3 GLRA2 GNAT3 GPR158 GPR22 GREM2 GRM6 H1-1 HEXA HLA-B HLA-C HOPX IAH1 IL1A IQCJ-SCHIP1 ISL2 KCNK1 KIF5A LACC1 LANCL3 LCN9 LHFPL1 LILRB3 LRRC61 MAP3K19 MCTP1 MFAP5 MFSD2A MGAT4C MGLL MICA MISP3 MNS1 MRPL35 MTUS2 NGF NIPAL4 NMU NOMO3 NQO2 NT5E OLFM3 OR2W3 OSGIN1 OSR1 OSR2 PCDHA11 PCDHB8 PCDHGA11 PCDHGA3 PCDHGA6 PCDHGA8 PCDHGB4 PCDHGB5 PCP4 PDK4 POGLUT2 POLR2J3 PPP1R1C PPP1R3C PRND PRPH2 PRRX1 PSMD5 PTGR1 PTHLH PTPRT PWP2 QNG1 QPCT RAPGEF5 RASA4 RASL11A RHOJ RHOU RTL1 RTL8B RUNX1 S100A3 S100A6 SCN9A SGCD SGK2 SHISA6 SLC17A6 SLC25A43 SLC30A10 SLC30A3 SMARCD2 SMOC2 SPATA18 SPHKAP SPOCK1 SPTLC3 TACR3 TAFA5 TEK THSD7B TIMP4 TMEM151A TMEM191B TNFRSF10A TRAK2 TSHZ3 ULBP1 VMO1 VWC2L VWDE ZFP3 ZNF208 ZNF257 ZNF385B ZNF454 ZNF578 ZNF829 ZNF835

Column: 13229_2019_306_MOESM6_ESM.xlsx-A-Co-expressed_DEG_Clusters-cIN_cluster3
Genes (84): AASS ACCS ACOT13 ACSM3 ADAMTS14 ADAMTS2 AKR1E2 ALG10B ASCL5 BARX1 BGN C1QTNF6 CCDC152 CCDC194 CDYL2 CLDN11 COL26A1 CRYZ DNAH6 DYNLRB2 EFEMP1 ENTPD8 EXTL1 FPGT-TNNI3K FRRS1 GLDN GPR20 GSTM1 H2AJ HLA-DPA1 HLA-DPB1 HLA-G HPSE2 HTR2C IFITM2 IRX1 KATNAL2 KLHDC7A LMF1 LSMEM2 MAP3K15 MED18 MGAM2 MGMT MICB MMEL1 MYOM2 OR2I1 OSCAR PCDHB16 PCDHGB6 PCSK9 PKDREJ POTEF PPP1R3G PRODH PTGR3 PTPRN2 RASD2 RBM43 RFTN2 RNASEL RNASET2 RPS28 SKIC2 SLC2A14 SMAD6 SOHLH2 SOX8 SRGAP2B STIMATE-MUSTN1 SYNDIG1L TMEM31 TSSK6 UCP2 ZBTB16 ZNF16 ZNF296 ZNF502 ZNF558 ZNF559 ZNF559-ZNF177 ZNF717 ZXDA

Column: 13229_2019_306_MOESM6_ESM.xlsx-A-Co-expressed_DEG_Clusters-cExN_cluster1
Genes (72): ACCS ACSM3 ADRA2A ATP2A3 BRINP2 BTN3A2 CAMK2N2 CDYL2 CFAP100 CHCHD2 CHL1 CHRNB4 CLDN18 CNTN4 CRYZ CYP3A5 DDX60L DSG2 DYNLRB2 DZIP1L ECHDC3 EYA4 F2RL3 FOXD2 FOXD3 GALNT9 GATAD2A GFRA2 GPER1 GSTM4 HLA-DMB HLA-DPA1 IRX2 KIRREL3 KLHDC7A MMEL1 MYOM2 NALCN NFATC2 NRG3 OTOG PALM3 PCDHGB6 PHACTR3 POMC POTEF RBM43 RHBDL2 RPS28 SERPINF2 SLC2A14 SLC7A9 SLITRK6 SPEF2 ST8SIA3 TFAP2B TMEM119 TPH1 TSPYL5 TSSK6 TTC34 USH2A USP18 VWA3A XKR8 ZBTB20 ZIC4 ZNF283 ZNF502 ZNF559 ZNF559-ZNF177 ZNF717

Column: 13229_2019_306_MOESM6_ESM.xlsx-A-Co-expressed_DEG_Clusters-cExN_cluster2
Genes (170): ABCC6 ACTA1 ACTC1 ADGRL4 AGBL4 AGMO ALPK2 ALPK3 ANK1 ANKRD1 ANKRD34B ANKRD35 ANO9 ANXA1 ANXA2 ANXA3 APLN ARHGAP15 ARHGAP25 ATP10B C16orf82 C5orf63 CAPG CAV1 CAV2 CAVIN1 CCDC169 CDH13 CDKN1A CFAP58 CLDN6 CLEC18A CLEC18C COLEC11 CSRP1 CTSF CXCL5 CYP1A1 DDR2 DNAH9 DPP6 EDN1 EGR2 EGR3 EGR4 ELL2 EPS8L2 ERMN FAM135B FAM163B FLI1 FN1 FOXE1 FOXI3 FRRS1L GABRA2 GAS7 GATD3 GDF15 GPR17 GREM1 GRK1 GRPR H1-1 H2BC14 H2BC3 H3C3 HLA-B HLA-C HS3ST4 IAH1 IL18R1 INPP5D IRAK1 JUNB LCN9 LHFPL1 LIF LILRB3 LIM2 LRRC61 MAMDC2 ME1 MEIOB MFAP5 MICA MMP7 MRPL35 MYH14 MYL4 NAV1 NKX3-2 NRROS OLFM3 OSR2 OTOGL OTP PABIR2 PCDHB15 PCDHB8 PCDHGA3 PCDHGA4 PCDHGB5 PI15 PKIB PLIN2 PNMA3 PPP1R1C PPP1R3C PRPH2 PRSS50 PTGER4 PTGR1 PTPRT PUS7L PWP2 RASA4 RGN RGS22 RHOBTB3 RHOH RTL1 S100A10 S100A6 SERPINE1 SGK2 SHISA6 SLC25A43 SLC30A3 SLC7A8 SLFN12 SPATA18 SPP1 SPX STC2 STPG2 TAFA5 TAGLN TCEA3 TDRD7 TEK TFPI2 THBS1 THNSL2 TLR4 TMEM132C TMEM191B TMEM37 TMEM88 TNFRSF10A TNFRSF12A TNFSF15 TNNI3 TRIM4 TSHZ3 VCAM1 VWDE WDR72 WNT7A XYLT1 ZNF132 ZNF208 ZNF248 ZNF257 ZNF354C ZNF454 ZNF528 ZNF578 ZNF829 ZNF835

Column: 13229_2019_306_MOESM6_ESM.xlsx-A-Co-expressed_DEG_Clusters-cExN_cluster3
Genes (502): ACP3 ADAM28 ADAT1 ADM5 ADNP AGO2 AKAP1 AKAP3 AKR1B1 AKT1S1 ALDH1B1 ALOX15 ALPL AMER1 ANAPC1 ANGPT4 ANKFY1 ANOS1 ANTXR1 APBB2 ARHGAP30 ARID1B ASAP2 ASTN1 ASXL2 ATP2C2 ATRX ATXN7L1 BAALC BABAM2 BAZ2B BCL9 BEND3 BEST1 BRIP1 BTBD19 BTRC C2CD3 C8orf48 C9orf43 CA2 CACNB4 CALN1 CAMK4 CAPZB CASKIN2 CASP7 CCDC120 CCDC152 CCDC171 CCDC177 CCDC6 CCDC93 CCDC97 CCKBR CDH4 CDK4 CEL CENPU CFAP251 CFAP44 CHAF1A CHAF1B CHD8 CHRAC1 CHRDL1 CHRM4 CHRNA7 CHST11 CHST2 CIC CIMIP2A CNOT6 COL4A6 CORT CPA2 CPAMD8 CREBBP CSF3R CSKMT CSTPP1 CUX1 CYB561A3 CYFIP1 CYFIP2 DAB2IP DAGLA DAPK2 DAXX DBX2 DCP1B DENND11 DGKK DHCR24 DHFR DICER1 DIDO1 DIS3L2 DMRTA2 DMWD DNAAF5 DNAH6 DNAJB6 DNAJC11 DNAJC9 DNMT1 DOCK1 DOCK5 DOP1B DRC3 DRD4 DYNC2H1 E2F2 EFHD1 EFR3B EIF1AY EIF4EBP2 EIF4G1 EIF4G3 EIF6 ELMO1 EP300 EP400 EPB41L2 ERMAP ETV5 EYA1 EYA3 F8 FAAP20 FAM117B FAM120AOS FAM120C FAM151B FAM222B FAT4 FBN2 FBXL18 FBXW8 FER1L5 FER1L6 FGF9 FHIP1B FHOD3 FIBP FIZ1 FLT4 FOXG1 FOXM1 FOXP4 FREM2 FSBP FXYD6 FZD7 G6PC3 GAMT GARIN1A GEMIN4 GFAP GFPT2 GINS3 GLI2 GLP1R GNL3L GNRH2 GRB10 GRIP1 GRK5 GRM3 GSTM1 H1-6 H2AC14 H2AC16 H2BC15 H3C12 H4C3 HAS3 HDAC1 HDAC7 HEATR6 HECW2 HELB HELLS HERC2 HGF HIP1 HIPK2 HLA-G HMBS HMGA1 HOMEZ HS3ST1 HS6ST2 HTT HUNK HUWE1 IFITM2 IGF2R INO80D INPP5J INTS5 IPO9 IQCN IRAK3 IRF7 KAT6B KATNAL2 KATNIP KCNC1 KCNK12 KIAA1549 KIF24 KLF4 KLHDC4 LAG3 LATS1 LBHD1 LCT LDLRAD2 LETM2 LIPE LPIN2 LPP LRP1 LRTOMT LTBP1 LYN MACF1 MAGEL2 MAGI1 MAPK11 MAPK12 MAT2A MCM2 MCM7 MCOLN1 MDC1 MDH1B MDN1 MECOM MED1 METTL1 MFAP2 MINDY4 MORN1 MRTFB MSH6 MUC3A MYLK MYO10 MZF1 NALF1 NASP NAV1 NBPF1 NCOA6 NECTIN1 NEFH NEK6 NEK9 NEMP2 NF1 NHSL1 NHSL2 NLE1 NLGN1 NLGN2 NLGN3 NME7 NODAL NOPCHAP1 NOS2 NPIPA5 NRARP NUP153 NUP188 NUP210 NUP214 NUP50 NUP62 NUP62CL NUTM2D OGFOD3 OMG OVCH1 P2RY14 PACRG PAK1 PCBP2 PCDH19 PCDHA1 PCDHA6 PCM1 PDE10A PDGFRL PDSS2 PEPD PFAS PFDN1 PHACTR2 PHLPP1 PI4KA PIK3R4 PLEKHA5 PLEKHB1 PLEKHD1 PLEKHG1 PLEKHG4B PLPP3 PNKP PNPLA2 POLR2A POU5F2 PRDM1 PRDM16 PRKD2 PRKDC PRMT2IP PROSER3 PRPF19 PRR12 PRR14 PRR4 PSPC1 PTPN13 PTPN14 PTPRG PTPRZ1 PZP RAD51D RAVER1 RBFA RBL1 RBM19 RBM41 RDH5 REV3L RFX1 RHOV RIMS2 RNF225 RPGRIP1L RPTOR RPUSD4 RTL5 RTL6 S1PR3 SALL2 SAP130 SBF2 SCAF4 SELENON SEMA4D SETD9 SF1 SF3A1 SF3B3 SF3B4 SFMBT1 SFPQ SHANK1 SIPA1L3 SIX3 SKI SLC38A1 SLC44A5 SMCR8 SMG1 SMN2 SMPD4 SMYD4 SMYD5 SNX29 SNX32 SOCS1 SON SORL1 SOX1 SOX21 SOX6 SP4 SP8 SPATA33 SPEN SPPL3 SPRED2 SPRED3 SPRY1 SPRY2 SRY SSH1 SUPT16H SVIL SYDE1 SYNE2 SYT6 SYTL2 SZT2 TAF4 TALDO1 TAPBPL TAS2R14 TAS2R19 TBC1D1 TBC1D8 TBC1D9 TBR1 TEAD2 TEAD4 TECTA TGFBRAP1 THADA THAP10 TICRR TK1 TLCD3A TLN2 TLR2 TM7SF2 TMC4 TMEM131 TMEM131L TMEM177 TMEM185A TMEM229A TMEM44 TMEM69 TMEM94 TNS3 TOE1 TOP3A TPP1 TRAPPC14 TRIM32 TRIM71 TRIOBP TRIP12 TRRAP TSC1 TSPAN18 TTC12 TTLL12 TTN UBE2L6 UBIAD1 UCP2 UHRF1 ULBP3 USP40 UTRN VAC14 VPS13B WASF1 WASHC2C WDR18 WDR35 WDR90 WNT5B WNT7B WWOX WWP2 XKR6 XPO7 YLPM1 YPEL4 ZBED5 ZBTB12 ZBTB16 ZBTB39 ZC3H10 ZC3H12B ZC3H4 ZFYVE26 ZFYVE9 ZKSCAN2 ZMYM4 ZMYND8 ZNF142 ZNF202 ZNF317 ZNF335 ZNF358 ZNF407 ZNF417 ZNF462 ZNF471 ZNF532 ZNF558 ZNF574 ZNF584 ZNF586 ZNF618 ZNF66 ZNF667 ZNF69 ZNF70 ZNF749 ZNF75A ZNF763 ZNF852 ZRANB3 ZSCAN1

Column: 13229_2019_306_MOESM6_ESM.xlsx-H-cExN_SFARI_Geisinger_PsyGeNET-Unnamed_0
Genes (40): ADAMTS18 AGBL4 AGMO ANXA1 ARHGAP15 CDH13 CHL1 CHRNB4 CNTN4 CYP1A1 DPP6 EGR2 ERBB4 ERMN FAM135B FOXD3 GABBR2 GABRA2 GALR2 GRIK3 GRPR GSTM1 HLA-B HLA-G KIRREL3 NELL1 NTNG1 PCDHA1 PCDHA6 PTPRT PTX3 SCN9A SERPINE1 SLC30A3 TFAP2B THBS1 THSD7B TSHZ3 USH2A ZNF559

Column: 13229_2019_306_MOESM6_ESM.xlsx-H-cExN_SFARI_Geisinger_PsyGeNET-Sfari_gene-symbol
Genes (29): ADAMTS18 AGBL4 AGMO ANXA1 ARHGAP15 CNTN4 DPP6 EGR2 ERBB4 ERMN FAM135B GRIK3 GRPR GSTM1 HLA-B HLA-G KIRREL3 NELL1 NTNG1 PCDHA1 PCDHA6 PTPRT SCN9A SERPINE1 SLC30A3 THBS1 TSHZ3 USH2A ZNF559

Column: 13229_2019_306_MOESM6_ESM.xlsx-H-cExN_SFARI_Geisinger_PsyGeNET-Geisinger_gene
Genes (5): CNTN4 DPP6 ERBB4 KIRREL3 ZNF559

Column: 13229_2019_306_MOESM6_ESM.xlsx-I-cIN_SFARI_Geisinger_PsyGeNET-Unnamed_0
Genes (62): A2M ADAMTS18 AGBL4 AGMO ALDH1A3 ANXA1 ATP2B2 CACNA1I CACNA2D3 CDH13 CHRNB4 CLSTN2 CNR1 CNTN3 CNTNAP4 DKK1 DMD DNER DPP6 DSCAML1 EBF3 EMP1 EPHA8 FAM135B FGFBP3 FLT1 GALR2 GAP43 GLRA2 GRIA1 GRIK2 GRPR GSTM1 HLA-G HNMT KATNAL2 KCNJ2 KDR MYO16 MYT1L NEFL NELL1 NGF PCDH10 PCDH8 PCDH9 PCDHGA11 PEX5L PRND PRODH PTPRT RNF135 SCN9A SERPINE1 SLC30A3 SNTG2 THSD7B TSHZ3 WDR93 ZNF385B ZNF559 ZNF804A

Column: 13229_2019_306_MOESM6_ESM.xlsx-I-cIN_SFARI_Geisinger_PsyGeNET-Sfari_gene-symbol
Genes (48): ADAMTS18 AGBL4 AGMO ALDH1A3 ANXA1 ATP2B2 CACNA1I CACNA2D3 CLSTN2 CNR1 CNTN3 CNTNAP4 DMD DNER DPP6 EBF3 FAM135B FGFBP3 FLT1 GAP43 GLRA2 GRIA1 GRIK2 GRPR GSTM1 HLA-G KATNAL2 KCNJ2 MYO16 MYT1L NEFL NELL1 PCDH10 PCDH8 PCDH9 PCDHGA11 PRODH PTPRT RNF135 SCN9A SERPINE1 SLC30A3 SNTG2 TSHZ3 WDR93 ZNF385B ZNF559 ZNF804A

Column: 13229_2019_306_MOESM6_ESM.xlsx-I-cIN_SFARI_Geisinger_PsyGeNET-Geisinger_gene
Genes (8): CACNA2D3 DMD DPP6 EBF3 KATNAL2 MYT1L ZNF559 ZNF804A

Column: 13229_2019_306_MOESM4_ESM.xlsx-Clustering-cExN-Unnamed_1; 13229_2019_306_MOESM4_ESM.xlsx-cExN_AP_IS_vs_UM_UC-Unnamed_1
Caption: also shown for the UC, for a full cross-sample comparison. Four hundred fifty-two and **4**  Additional file 4: Table S3. Hierarchical clustering of genes that had similar expression in the AP and IS, which differed from expression in the UM +/− the UC. Relative expression of DEGs across the four sample types for cExN and cIN NPCs was assessed using ClustVis. Order of genes in the cluster and unit variance scaled relative expression values are indicated. Genes located on the X-chromosome are indicated
Genes (270): ABCC6 ACCS ACP3 ACSM3 ACTA1 ACTC1 ADGRL4 ADRA2A AGBL4 AGMO ALOX15 ALPK2 ALPK3 ANK1 ANKRD1 ANKRD34B ANKRD35 ANO9 ANXA1 ANXA2 ANXA3 APLN ARHGAP15 ARHGAP25 ATP10B ATP2A3 ATP2C2 BRINP2 BTN3A2 C16orf82 C5orf63 C9orf43 CAMK2N2 CAPG CAV1 CAV2 CAVIN1 CCDC152 CCDC169 CCKBR CDH13 CDKN1A CDYL2 CFAP100 CFAP58 CHCHD2 CHL1 CHRNB4 CLDN18 CLDN6 CLEC18A CLEC18C CNTN4 COLEC11 CPA2 CRYZ CSRP1 CTSF CXCL5 CYP1A1 CYP3A5 DBX2 DDR2 DDX60L DNAH6 DNAH9 DPP6 DRD4 DYNLRB2 ECHDC3 EDN1 EGR2 EGR3 EGR4 ELL2 EPS8L2 ERMN EYA4 F2RL3 FAM135B FAM163B FER1L6 FLI1 FN1 FOXD2 FOXD3 FOXE1 FOXI3 FRRS1L GABRA2 GALNT9 GARIN1A GAS7 GATD3 GDF15 GFRA2 GLP1R GNRH2 GPER1 GPR17 GREM1 GRK1 GRPR GSTM1 GSTM4 H1-1 H2BC14 H2BC3 H3C3 HLA-B HLA-C HLA-DMB HLA-DPA1 HLA-G HS3ST1 HS3ST4 IAH1 IL18R1 INPP5D IQCN IRAK1 IRX2 JUNB KCNC1 KIRREL3 KLHDC7A LCN9 LCT LHFPL1 LIF LILRB3 LIM2 LRRC61 LYN MAMDC2 ME1 MEIOB MFAP5 MICA MMEL1 MMP7 MRPL35 MUC3A MYH14 MYL4 MYOM2 NALCN NAV1 NFATC2 NKX3-2 NODAL NRG3 NRROS NUTM2D OLFM3 OSR2 OTOG OTOGL OTP OVCH1 P2RY14 PABIR2 PACRG PALM3 PCDHA1 PCDHA6 PCDHB15 PCDHB8 PCDHGA3 PCDHGA4 PCDHGB5 PCDHGB6 PDGFRL PHACTR3 PI15 PKIB PLIN2 PNMA3 POMC POTEF PPP1R1C PPP1R3C PRPH2 PRSS50 PTGER4 PTGR1 PTPRT PUS7L PWP2 RASA4 RBM43 RGN RGS22 RHBDL2 RHOBTB3 RHOH RTL1 S100A10 S100A6 S1PR3 SERPINE1 SERPINF2 SGK2 SHISA6 SLC25A43 SLC2A14 SLC30A3 SLC44A5 SLC7A8 SLC7A9 SLFN12 SLITRK6 SPATA18 SPP1 SPX ST8SIA3 STC2 STPG2 TAFA5 TAGLN TCEA3 TDRD7 TEK TFAP2B TFPI2 THBS1 THNSL2 TLR2 TLR4 TMEM119 TMEM132C TMEM191B TMEM229A TMEM37 TMEM88 TNFRSF10A TNFRSF12A TNFSF15 TNNI3 TPH1 TRIM4 TSHZ3 TSPYL5 TSSK6 TTC34 USH2A USP18 VCAM1 VWA3A VWDE WDR72 WNT7A XYLT1 ZIC4 ZNF132 ZNF208 ZNF248 ZNF257 ZNF283 ZNF354C ZNF454 ZNF502 ZNF528 ZNF558 ZNF559 ZNF559-ZNF177 ZNF578 ZNF717 ZNF829 ZNF835

Column: 13229_2019_306_MOESM4_ESM.xlsx-Clustering-cIN-symbol
Genes (290): A2M ACCS ACSM3 ADA2 ADAMTS14 ADAMTS2 ADCYAP1 ADGRA1 ADM AGBL4 AGMO AHR AKR1E2 ALDH1A2 ALG10B ALPG ALPK2 ANK1 ANKRD35 ANXA1 ARHGAP36 ARHGDIB ASCL5 ATP1A4 BARX1 BGN BNC1 C5orf63 CA12 CACNA2D3 CAV2 CCDC152 CCDC194 CCN1 CD274 CD79A CDH13 CDKN1A CDYL2 CEACAM21 CHAC1 CHODL CHRNA4 CHRNB4 CLDN11 CLDN6 CNGB1 CNR1 CNTN1 COMT COMTD1 CPA4 CPEB2 CPT1A CRHBP CRYZ CTSF CXCL5 CYSLTR2 DAW1 DKK1 DNAH6 DNAH9 DPP6 DRC4 DYNLRB2 EBF2 EBF3 EDN1 EDNRB ELF4 EMP1 ENTPD8 ESAM FAM135B FAM241A FAM43A FAT2 FEZF1 FGF1 FGF18 FLT1 FOSL1 FOXE1 FPGT-TNNI3K FRMPD2 FRRS1 GAP43 GAS7 GATD3 GLDN GLRA2 GNAT3 GPR158 GPR20 GPR22 GREM1 GREM2 GRIK2 GRM6 GSTM1 H1-1 H2BC3 H3C3 HLA-C HLA-DPA1 HLA-DPB1 HLA-G HNMT HOPX HPSE2 HTR2C IAH1 IFITM2 IL1A IRAK1 IRX1 ISL1 ISL2 ITGA3 KATNAL2 KCNJ3 KCNK1 KLHDC7A L3MBTL1 LACC1 LANCL3 LCN9 LGALS8 LHFPL1 LILRB3 LRATD2 LRP1B LRRC61 LSMEM2 MAP3K15 MAP3K19 MAP3K5 MAST4 MFAP5 MFSD2A MGAM2 MGAT4C MGLL MGMT MICA MICB MISP3 MMEL1 MMP7 MNS1 MOXD1 MPP1 MRPL35 MTUS2 MYOM2 NDST3 NEFL NEFM NELL1 NGF NIPAL4 NMU NOMO3 NT5E OLFM3 OR2I1 OR2W3 OSCAR OSGIN1 OSR1 OSR2 PCDH9 PCDHB15 PCDHB16 PCDHB8 PCDHGA11 PCDHGA3 PCDHGA6 PCDHGA8 PCDHGB1 PCDHGB4 PCDHGB5 PCDHGB6 PCP4 PCSK9 PDK4 PEX5L PHLDA1 PKDREJ PLIN2 PLPPR1 PMAIP1 POLR2J3 POTEF PPP1R17 PPP1R1C PPP1R3C PPP1R3G PRND PRODH PRPH2 PRRX1 PTGR1 PTHLH PTPRN2 PTPRT PWP2 QNG1 QPCT RASA4 RASD2 RASL11A RBM43 RFTN2 RGS4 RHOJ RNASEL RNF144B RPS28 RTL1 RUNX1 S100A3 SCG2 SCN4B SCN9A SEMA3D SERPINB9 SERPINE1 SGCD SGK2 SHISA6 SLC17A6 SLC25A43 SLC2A14 SLC30A10 SLC30A3 SMOC2 SOHLH2 SPATA18 SPHKAP SPOCK1 SPOCK3 SPP1 SPTLC3 SPX SRGAP2B SST STIMATE-MUSTN1 SYNDIG1L SYT4 SYT5 TACR3 TAFA5 TEK TES THNSL2 THSD7B TIMP4 TMEFF2 TMEM151A TMEM191B TMEM31 TNFRSF10A TOR4A TRIM58 TSHZ3 TSSK6 ULBP1 VMO1 VWC2L VWDE XYLT1 YBX2 ZFP3 ZNF208 ZNF257 ZNF296 ZNF385B ZNF454 ZNF502 ZNF528 ZNF558 ZNF559 ZNF559-ZNF177 ZNF578 ZNF717 ZNF829 ZNF835 ZXDA
